Paper: PMC7466407
Gene lists read by software from the paper's tables and supplementary files (Rummagene). Names were converted to human gene symbols, whatever the organism studied; row order is not kept.

Column: Data_Sheet_1.xlsx-Suppl_Table_4-Supplemental_Table_4_Differentially_Expressed_Genes_in_human_Mino_cells_treated_with_GLA-AF_ratio_of_GLA_control_PBS; Data_Sheet_1.xlsx-Suppl_Table_5-Supplemental_Table_5_Differentially_Expressed_Genes_in_human_Mino_cells_treated_with_GLA-AF_with_anti-TLR4_blockade_ratio_of_GLA_control_PBS
Caption: function, T cell and NK cell function in the A20 TME (Figure 3A and **Supplementary Table 1**)  Click here for additional data file
Genes (710): A2M, ABCB1, ABL1, ADA, ADORA2A, AICDA, AIRE, AKT3, ALCAM, AMBP, ANP32B, ANXA1, APOE, APP, ARG1, ARG2, ATF1, ATF2, ATG10, ATG12, ATG16L1, ATG5, ATG7, ATM, AXL, BAGE, BATF, BAX, BCL10, BCL2, BCL2L1, BCL6, BID, BIRC5, BLK, BLNK, BMI1, BST1, BST2, BTK, BTLA, C1QA, C1QB, C1QBP, C1R, C1S, C2, C3, C3AR1, C4B, C4BPA, C5, C6, C7, C8A, C8B, C8G, C9, CAMP, CARD11, CARD9, CASP1, CASP10, CASP3, CASP8, CCL1, CCL11, CCL13, CCL14, CCL15, CCL16, CCL17, CCL18, CCL19, CCL2, CCL20, CCL21, CCL22, CCL23, CCL24, CCL25, CCL26, CCL27, CCL28, CCL3, CCL3L1, CCL4, CCL5, CCL7, CCL8, CCND3, CCR1, CCR2, CCR3, CCR4, CCR5, CCR6, CCR7, CCR9, CCRL2, CD14, CD160, CD163, CD164, CD180, CD19, CD1A, CD1B, CD1C, CD1D, CD1E, CD2, CD200, CD207, CD209, CD22, CD24, CD244, CD247, CD27, CD274, CD276, CD28, CD33, CD34, CD36, CD37, CD38, CD3D, CD3E, CD3G, CD4, CD40, CD40LG, CD44, CD46, CD47, CD48, CD5, CD53, CD55, CD58, CD59, CD6, CD63, CD68, CD7, CD70, CD74, CD79A, CD79B, CD80, CD81, CD83, CD84, CD86, CD8A, CD8B, CD9, CD96, CD99, CDH1, CDH5, CDK1, CDKN1A, CEACAM1, CEACAM6, CEACAM8, CEBPB, CFB, CFD, CFI, CFP, CHIT1, CHUK, CKLF, CLEC4A, CLEC4C, CLEC5A, CLEC6A, CLEC7A, CLU, CMA1, CMKLR1, COL3A1, COLEC12, CR1, CR2, CREB1, CREB5, CREBBP, CRP, CSF1, CSF1R, CSF2, CSF2RB, CSF3, CSF3R, CT45A1, CTAG1B, CTAGE1, CTCFL, CTLA4, CTSG, CTSH, CTSL, CTSS, CTSW, CX3CL1, CX3CR1, CXCL1, CXCL10, CXCL11, CXCL12, CXCL13, CXCL14, CXCL16, CXCL2, CXCL3, CXCL5, CXCL6, CXCL8, CXCL9, CXCR1, CXCR2, CXCR3, CXCR4, CXCR5, CXCR6, CYBB, CYFIP2, CYLD, DDX43, DEFB1, DMBT1, DOCK9, DPP4, DUSP4, DUSP6, EBI3, ECSIT, EGR1, EGR2, ELANE, ELK1, ENG, ENTPD1, EOMES, EP300, EPCAM, ETS1, EWSR1, F12, F13A1, F2RL1, FADD, FAS, FCER1A, FCER1G, FCER2, FCGR1A, FCGR2A, FCGR2B, FCGR3A, FEZ1, FLT3, FLT3LG, FN1, FOS, FOXJ1, FOXP3, FPR2, FUT5, FUT7, FYN, GAGE1, GATA3, GNLY, GPI, GTF3C1, GZMA, GZMB, GZMH, GZMK, GZMM, HAMP, HAVCR2, HCK, HMGB1, HRAS, HSD11B1, ICAM1, ICAM2, ICAM3, ICAM4, ICOS, ICOSLG, IDO1, IFI16, IFI27, IFI35, IFIH1, IFIT1, IFIT2, IFITM1, IFITM2, IFNA1, IFNA17, IFNA2, IFNA7, IFNA8, IFNAR1, IFNAR2, IFNB1, IFNG, IFNGR1, IFNL1, IFNL2, IGF1R, IGF2R, IGLL1, IKBKB, IKBKE, IKBKG, IL10, IL10RA, IL11, IL11RA, IL12A, IL12B, IL12RB1, IL12RB2, IL13, IL13RA1, IL13RA2, IL15, IL15RA, IL16, IL17A, IL17B, IL17F, IL17RA, IL17RB, IL18, IL18R1, IL18RAP, IL19, IL1A, IL1B, IL1R1, IL1R2, IL1RAP, IL1RAPL2, IL1RN, IL2, IL21, IL21R, IL22, IL22RA1, IL22RA2, IL23A, IL23R, IL24, IL25, IL26, IL27, IL2RA, IL2RB, IL2RG, IL3, IL32, IL33R, IL34, IL36R, IL3RA, IL4, IL4R, IL5, IL5RA, IL6, IL6R, IL6ST, IL7, IL7R, IL9, ILF3, INPP5D, IRAK1, IRAK2, IRAK4, IRF1, IRF2, IRF3, IRF4, IRF5, IRF7, IRF8, IRGM, ISG15, ISG20, ITCH, ITGA1, ITGA2, ITGA2B, ITGA4, ITGA5, ITGA6, ITGAE, ITGAL, ITGAM, ITGAX, ITGB1, ITGB2, ITGB3, ITGB4, ITK, JAK1, JAK2, JAK3, JAM3, JAML, KIR3DL1, KIR3DL2, KIR3DL3, KIT, KLRB1, KLRC1, KLRC2, KLRD1, KLRF1, KLRG1, KLRK1, LAG3, LAIR2, LAMP1, LAMP2, LAMP3, LBP, LCK, LCN2, LCP1, LGALS3, LIF, LILRA1, LILRA4, LILRA5, LILRB1, LILRB2, LILRB3, LRP1, LRRN3, LTA, LTB, LTBR, LTF, LTK, LY86, LY9, LY96, LYN, MAF, MAGEA1, MAGEA12, MAGEA3, MAGEA4, MAGEB2, MAGEC1, MAGEC2, MAP2K1, MAP2K2, MAP2K4, MAP3K1, MAP3K5, MAP3K7, MAP4K2, MAPK1, MAPK11, MAPK14, MAPK3, MAPK8, MAPKAPK2, MARCO, MASP1, MASP2, MAVS, MBL2, MCAM, MEF2C, MEFV, MERTK, MFGE8, MICA, MICB, MIF, MME, MNX1, MPPED1, MR1, MRC1, MS4A1, MS4A2, MSR1, MST1R, MUC1, MX1, MYD88, NCAM1, NCF4, NCR1, NEFL, NFATC1, NFATC2, NFATC3, NFATC4, NFKB1, NFKB2, NFKBIA, NLRC5, NLRP3, NOD1, NOD2, NOS2, NOTCH1, NRP1, NT5E, NUP107, OAS3, OSM, PASD1, PAX5, PBK, PDCD1, PDCD1LG2, PDGFC, PDGFRB, PECAM1, PIK3CD, PIK3CG, PIN1, PLA2G1B, PLA2G6, PLAU, PLAUR, PMCH, PNMA1, POLR1G, POU2AF1, POU2F2, PPARG, PPBP, PRAME, PRF1, PRG2, PRKCD, PRKCE, PRM1, PSEN1, PSEN2, PSMB10, PSMB7, PSMB8, PSMB9, PSMD7, PTGDR2, PTGS2, PTPRC, PVR, PYCARD, RAG1, REL, RELA, RELB, REPS1, RIGI, RIPK2, ROPN1, RORA, RORC, RPS6, RRAD, RUNX1, RUNX3, S100A12, S100A7, S100A8, S100B, SAA1, SBNO2, SELE, SELL, SELPLG, SEMG1, SERPINB2, SERPING1, SH2B2, SH2D1A, SH2D1B, SIGIRR, SIGLEC1, SLAMF1, SLAMF6, SLAMF7, SLC11A1, SMAD2, SMAD3, SMPD3, SOCS1, SPA17, SPACA3, SPANXB1, SPINK5, SPN, SPO11, SPP1, SSX1, SSX4, ST6GAL1, STAT1, STAT2, STAT3, STAT4, STAT5B, STAT6, SYCP1, SYK, SYT17, TAB1, TAL1, TANK, TAP1, TAP2, TAPBP, TARP, TBK1, TBX21, TCF7, TFE3, TFEB, TFRC, TGFB1, TGFB2, THBD, THBS1, THY1, TICAM1, TICAM2, TIGIT, TIRAP, TLR1, TLR10, TLR2, TLR3, TLR4, TLR5, TLR6, TLR7, TLR8, TLR9, TMEFF2, TNF, TNFAIP3, TNFRSF10B, TNFRSF10C, TNFRSF11A, TNFRSF11B, TNFRSF12A, TNFRSF13B, TNFRSF13C, TNFRSF14, TNFRSF17, TNFRSF18, TNFRSF1A, TNFRSF1B, TNFRSF4, TNFRSF8, TNFRSF9, TNFSF10, TNFSF11, TNFSF12, TNFSF13, TNFSF13B, TNFSF14, TNFSF15, TNFSF18, TNFSF4, TNFSF8, TOLLIP, TP53, TPSAB1, TPTE, TRAF2, TRAF3, TRAF6, TREM1, TREM2, TTK, TXK, TXNIP, TYK2, UBC, ULBP2, USP9Y, VCAM1, VEGFA, VEGFC, XCL2, XCR1, YTHDF2, ZAP70, ZNF205
